Source: Rummagene, which extracts columns of genes from supplementary tables. Genes are given as human symbols even where the study used another organism, and not in the table's order.

Genes (8): ATP5PF, F9, F2, F5, F10, F7, F8, F3
Column: 41431_2024_1538_MOESM5_ESM.xlsx-Table_S8-Table_S7_Demographic_information_of_fibroblast_samples_included_in_this_study

Genes (17): ZC2HC1B, FCGBP, GNAQ, BICC1, TENM2, SLPI, GLYATL1, ADARB2, TLR1, REEP3, APC2, MGMT, MAN1A1, PRDM6, ORMDL3, UBE2L6, OR10Q1
Column: 41431_2024_1538_MOESM5_ESM.xlsx-Table_S9-Unnamed_7

Paper: PMC10923882
